Paper: PMC4422689
Gene lists read by software from the paper's tables and supplementary files (Rummagene). Names were converted to human gene symbols, whatever the organism studied; row order is not kept.

Column: pone.0126132.s003.docx-0-Unnamed_0
Caption: copies/ml on day 6, and in animal M6 8.9x107 RNA copies/ml on day 8; **S1 Table**  Virus detection and replication in cynomolgus macaques, rhesus macaques and common marmosets after Mex 4487 infection measured by RT-PCR and culture on MDCK cells.(DOCX)  Click here for additional data file
Genes (5): C3 C4A C5 C6 C2
